Gene lists read by software from the paper's tables and supplementary files (Rummagene). Names were converted to human gene symbols, whatever the organism studied; row order is not kept.

Genes (56): FBXL14, SGO1, TMED7-TICAM2, NOMO3, RASSF7, TMT1B, SERPING1, MED16, POLR2A, TAP2, MED22, ITGB1, SLC41A3, OAS1, ZSWIM9, LDB1, CMTM4, DBF4B, MICAL2, ZFAND2A, BAIAP2, EPB41L2, TINF2, ABCF2-H2BK1, CENPS-CORT, KIF18B, RBM15, TPM1, H2AJ, EPHB2, JMJD6, ARHGEF18, NOMO1, MCRIP1, HNRNPA3, GLMP, CST3, MKRN2, PLCB3, OAS2, TAF13, REPIN1, ZNF302, PCBD2, DCAF1, MTMR1, SLC35A2, IFT43, VCF2, PEG10, SLC45A4, COA1, COMMD4, ZFP36L1, SELENOS, JRK
Column: 12915_2025_2173_MOESM2_ESM.xlsx-Table_S1-Unnamed_1

Genes (57): GLMP, DCAF1, TPM1, CENPS-CORT, LDB1, ZSWIM9, POLR2A, ITGB1, PCBD2, MED22, TMED7-TICAM2, REPIN1, COMMD4, FBXL14, RBM15, OAS1, PEG10, TAF13, CST3, JRK, SLC41A3, MICAL2, PLCB3, IFT43, MED16, COA1, EPB41L2, ZFAND2A, JMJD6, VCF2, TAP2, CMTM4, OAS2, SELENOS, SLC45A4, SERPING1, ARHGEF18, BAIAP2, NOMO2, SGO1, KIF18B, NOMO1, ABCF2-H2BK1, ZFP36L1, NOMO3, MCRIP1, ZNF302, TMT1B, EPHB2, TINF2, HNRNPA3, H2AJ, MTMR1, RASSF7, SLC35A2, MKRN2, DBF4B
Column: 12915_2025_2173_MOESM2_ESM.xlsx-Table_S1-Unnamed_2

Genes (96): TLX3, C20orf204, SYNDIG1L, TMEM59L, PLAC9, NAA80, ID3, COQ8A, PEX39, PIK3IP1, ANG, BRD8, H2BC7, CLDN16, H2BC12, LEMD1, TAS2R5, SMIM32, VPREB3, LEAP2, CLK3, ABTB1, PRSS53, SEC31B, SAXO2, BORCS8-MEF2B, H3C4, H3C14, DCAKD, OVGP1, TMEM86B, H3C10, FAM193B, CA14, CLEC11A, LTA, HSD17B3, IDNK, PILRA, DNAI4, POU5F1, ASPM, COL11A2, SLC6A12, AOC2, ZP3, C2, MT1F, CCN2, H3C8, AVIL, CHRNA3, H1-0, TMEM240, H1-10, MEF2B, SCG5, YPEL3, SLC9A5, ADAM11, ACRBP, RHBDD2, H2AC11, CCDC150, TYMS, H2AC13, ZNF33B, TNXB, ZNF836, DNHD1, SAXO4, CDKL3, YPEL1, H2BC9, KLKB1, H2AC8, TGM1, GUCA1B, FAM229A, TNFRSF13C, RASA4B, H3C2, CASS4, AOC3, TRIM73, SAT1, MOGAT1, RANBP17, AIFM3, N4BP2L1, RDH5, RASA4, GSDMB, ARMH1, INAFM1, UCN
Column: 12915_2025_2173_MOESM2_ESM.xlsx-Table_S2-Table_S2_Upregulated_Genes_in_CaNDY-treated_Calu-3_cells

Genes (59): AAMP, RPL3, PCGF3, DNHD1, NAV2, DNM1, MYO6, FAAP100, SAMD9L, RTN4, LRRC75B, LIMCH1, MPP3, MSL3, CDK5RAP2, PNKP, CABYR, ZNF519, RBPMS, MYOM1, GALT, KANSL3, SLC25A29, MAP3K7, RPGR, NGDN, CLK1, DYNC1LI1, PI4KB, TRIM2, HERC3, WNK1, RPL13A, KTN1, DCUN1D2, APOL1, OBSL1, SPATA20, SMARCA1, CENPE, CFAP298, DMD, NEK1, MON2, CYLD, GK, DNAAF11, METTL26, PDE9A, LRP8, MCTP1, HERC4, CLK4, PPM1K, SNX14, HAT1, EPB41, IMPDH2, TRMU
Column: 12915_2025_2173_MOESM2_ESM.xlsx-Table_S3-Table_S3_Altered_splicing_events_yielding_protein-coding_variants_in_CaNDY-treated_Calu-3_cells

Paper: PMC11874701
